Paper: PMC12423405
Source: Rummagene, which extracts columns of genes from supplementary tables. Genes are given as human symbols even where the study used another organism, and not in the table's order.

Column: mmc3.xlsx-Sheet1-Differential_Gene_Expression_Analysis
Genes (635): AADAC, ABCA10, ABCA6, ABCA7, ABCA8, ABCA9, ABCC2, ABCG2, ABI3, ABLIM1, ABTB3, ACKR3, ACKR4, ACTBL2, ACVRL1, ADAMTS1, ADAMTS15, ADAMTS17, ADAMTS4, ADGRD1, ADH1B, ADH1C, ADM, ADM2, ADORA2B, ADRA2A, AHNAK2, AJAP1, AK5, AK9, AKR1B1, AKR1B10, AKR1C1, AKR1C3, ALDH1A3, AMZ1, ANGPT1, ANGPT2, ANK1, ANK3, ANKLE1, ANKRD24, ANKRD29, ANKRD33B, ANKRD35, ANXA10, AOC2, AP1S3, APCDD1L, APOBEC3B, APOL3, APOL6, ARHGAP18, ARHGAP20, ARHGAP28, ARHGAP6, ARHGEF39, ARNT2, ATP2A3, ATP2B4, ATP8B4, AUTS2, AZIN2, B3GALT4, BIRC3, BMP2, BMP4, BMP6, BMPER, BMPR1B, C11orf87, C1R, C1orf56, C3, C5AR1, C8B, CA11, CA12, CACHD1, CACNG6, CAMK2D, CAMKK1, CARD10, CASP1, CAV1, CAVIN2, CAVIN4, CCDC102B, CCDC85A, CCDC89, CCL11, CCL2, CCL20, CCL7, CCR10, CD14, CDC42EP4, CDCP1, CDH6, CDK18, CDKN2B, CELSR1, CES1, CFAP70, CFB, CGB5, CGB7, CGB8, CH25H, CHAC1, CHI3L1, CHN2, CHRNA9, CHST11, CHST6, CILP, CITED2, CKB, CLDN1, CLDN11, CLDN14, CLDN4, CLEC18B, CLEC2B, CLU, CMKLR1, CMKLR2, CNKSR3, CNN1, CNTN1, COL10A1, COL14A1, COL17A1, COL22A1, COL4A6, COL7A1, COLEC12, COMP, CPA4, CPNE9, CRABP2, CREG2, CRISPLD2, CRLF1, CRYBG1, CSPG4, CSRP1, CST2, CST4, CTHRC1, CXCL1, CXCL2, CXCL3, CXCL5, CXCL6, CXCL8, CYP1B1, CYP26B1, CYTH4, DAB1, DACT1, DBP, DCLK1, DDX60, DENND3, DEPP1, DEPTOR, DHRS2, DIO2, DLEU7, DLGAP1, DNAH12, DNAJC12, DOCK10, DOCK11, DPP4, DPT, DRAXIN, DRD4, DRP2, DSC2, DTNA, DUSP6, DYSF, E2F2, E2F8, ECM2, EDA, EDN1, EDNRA, EFNB1, EFNB3, EFR3B, ELF3, ELFN2, EMID1, ENOX1, ENPEP, ENPP1, ENPP2, EPAS1, EPHA4, EPSTI1, EREG, ESM1, EXTL1, F3, FAIM2, FAM171B, FAM20A, FAT4, FBXO32, FERMT1, FGD4, FGF14, FGF7, FGFBP1, FGL2, FHOD3, FIBCD1, FLRT3, FMN1, FOXC1, FOXS1, FRAS1, FRMPD3, FSTL3, G0S2, GAL, GALNT16, GALR2, GAS1, GAS2L3, GBP4, GDF10, GDF5, GDNF, GJB2, GK, GMPR, GPAM, GPR183, GPRC5A, GPRC5B, GPRIN3, GRB7, GRK5, GZMK, H3C10, HAS1, HCRTR1, HDAC9, HECTD2, HGF, HIP1, HMOX1, HS3ST3A1, HS3ST3B1, HSD11B1, HSD3B1, HTRA3, ICA1L, ID3, IFIH1, IFIT1, IFIT2, IFIT3, IGFBP5, IGFL3, IGSF10, IL11, IL15RA, IL16, IL18R1, IL1B, IL1R1, IL21R, IL33, IL6, IL7R, INAVA, INHBA, INMT, IRS2, ITGB3, ITGB6, ITGB8, ITIH5, ITPR3, IVL, JADE2, JCAD, JPH2, JUP, KANK4, KAZALD1, KCNA7, KCNAB1, KCND2, KCNG1, KCNH1, KCNK2, KCNQ3, KCNS2, KDM6B, KIAA0040, KIAA1217, KIAA1671, KISS1, KIT, KITLG, KLF15, KLHDC7B, KLHL26, KLHL4, KRT19, KRT34, LAMA3, LAMA5, LAMC2, LBH, LDLRAD4, LECT2, LHB, LIF, LIPC, LIPG, LMCD1, LMO2, LOXL4, LRATD2, LRMDA, LRRC15, LRRC3, LRRK2, LRRN2, LRRN3, LRRN4, LXN, LYPD1, LZTS1, MAGI2, MALL, MAMDC2, MAP3K5, MARK1, MATN3, MEOX2, MEST, MGARP, MINAR1, MMP3, MMRN2, MOB3B, MRGPRF, MSX2, MYLIP, MYLK2, MYO10, MYO1F, MYO5B, MYOCD, MYOM3, NCAM2, NCR3LG1, NDRG2, NECTIN4, NEDD9, NEFM, NET1, NEURL1B, NGF, NIBAN1, NKAIN4, NKD1, NKX3-1, NOTUM, NOX4, NPR1, NPR3, NPTX1, NRROS, NTN4, NXPH4, NYAP1, OAS1, OAS2, ODAPH, OLFM2, OLFML1, OLFML2A, OLR1, OPCML, OSCAR, OSR1, OSR2, PABPC4L, PAPPA, PARD3B, PARP9, PCDH10, PCDH7, PCDH9, PDE1A, PDE3A, PDZK1, PECAM1, PEDS1, PFKFB4, PGBD5, PGF, PGM5, PHKA1, PI16, PID1, PIK3CD, PITPNM3, PITX2, PIWIL4, PKNOX2, PLA2G5, PLAAT3, PLAAT4, PLAT, PLAU, PLCB1, PLCL1, PLD1, PLD5, PLEK2, PLEKHA6, PLEKHG4, PLEKHN1, PLIN2, PLPP3, PLPP4, PMEPA1, PODN, PODNL1, PPARG, PPFIBP2, PPP1R13L, PPP1R14C, PRCD, PRELP, PREX1, PRG4, PRICKLE1, PRR36, PRR5L, PRR9, PSMB9, PTGER1, PTGES, PTGIS, PTGS2, PTHLH, PTK2B, PTPRB, PTPRH, PTPRQ, PTX3, RAB20, RAB7B, RAPGEF4, RARRES1, RASA4, RASD1, RASD2, RASL11A, RASL11B, RASSF4, RASSF5, RCAN2, RELN, RELT, RFFL, RIMS3, RIPOR2, RIPOR3, RNF144A, ROBO4, ROR1, ROS1, RTL3, RTL5, RTN4RL1, RUNX2, S100A10, S100A3, S100A4, S1PR5, SAMD11, SAMD12, SAXO1, SCARA5, SCD, SCG5, SCX, SDC1, SDC4, SEC14L2, SECTM1, SEMA3A, SEMA3D, SEMA6D, SERPINA9, SERPINB2, SERTAD4, SERTM1, SGCG, SGIP1, SH3TC2, SHC3, SIGLEC15, SIK1, SIM2, SIPA1L1, SLC12A8, SLC1A7, SLC26A4, SLC2A9, SLC43A3, SLC45A1, SLC46A3, SLC47A1, SLC5A3, SLC6A15, SLC6A6, SLC7A14, SLC7A5, SLC7A8, SLFNL1, SLIT2, SMAD3, SMOC1, SNAPC5, SNCG, SNED1, SNN, SOCS1, SOD2, SOST, SOX13, SOX9, SP6, SPP1, SPRY1, SPTLC3, SQOR, SSBP2, SSTR1, ST3GAL5, ST6GAL2, STARD8, STEAP1, STK32B, STMN3, STRA6, SULT1A1, SULT1B1, SVEP1, SVIL, SYNDIG1, SYNE3, SYNM, SYNPO2L, SYT7, SYTL5, TDO2, TECTB, TENM4, TEX36, TFPI, TGFB2, TGFBR3, THBD, THBS1, THSD1, TLR3, TMC7, TMEM119, TMEM158, TMEM171, TMEM238, TMEM52B, TMEM59L, TMEM88, TMT1A, TNC, TNFAIP3, TNFRSF11B, TNFRSF14, TNFRSF1B, TNFRSF8, TNFRSF9, TNXB, TOX2, TPM1, TRABD2B, TRAF1, TREH, TRIM47, TRIM69, TRMT9B, TRPC4, TSLP, TSPAN13, TSPAN2, TUBB3, UCN2, USP53, UST, VCAM1, VEGFA, VNN1, VSIR, VTN, VWA1, VWA5A, WNT11, WNT4, WNT5B, WNT7B, WNT9A, XYLT1, ZC3H11A, ZFP36, ZFP36L2, ZG16B, ZNF365, ZNF395, ZNF582, ZNF704, ZPLD1

Column: mmc3.xlsx-Sheet1-Unnamed_1
Genes (640): AADAC, ABCA10, ABCA6, ABCA7, ABCA8, ABCA9, ABCC2, ABCG2, ABI3, ABLIM1, ABTB3, ACKR3, ACKR4, ACTBL2, ACVRL1, ADAMTS1, ADAMTS15, ADAMTS17, ADAMTS4, ADGRD1, ADH1B, ADH1C, ADM, ADM2, ADORA2B, ADRA2A, AHNAK2, AJAP1, AK5, AK9, AKR1B1, AKR1B10, AKR1C1, AKR1C3, ALDH1A3, AMZ1, ANGPT1, ANGPT2, ANK1, ANK3, ANKLE1, ANKRD24, ANKRD29, ANKRD33B, ANKRD35, ANXA10, AOC2, AP1S3, APCDD1L, APOBEC3B, APOL3, APOL6, ARHGAP18, ARHGAP20, ARHGAP28, ARHGAP6, ARHGEF39, ARNT2, ATP2A3, ATP2B4, ATP8B4, AUTS2, AZIN2, B3GALT4, BIRC3, BMP2, BMP4, BMP6, BMPER, BMPR1B, C11orf87, C1R, C1orf56, C3, C5AR1, C8B, CA11, CA12, CACHD1, CACNG6, CAMK2D, CAMKK1, CARD10, CASP1, CAV1, CAVIN2, CAVIN4, CCDC102B, CCDC85A, CCDC89, CCL11, CCL2, CCL20, CCL7, CCN3, CCR10, CD14, CDC42EP4, CDCP1, CDH6, CDK18, CDKN2B, CELSR1, CES1, CFAP70, CFB, CGB5, CGB7, CGB8, CH25H, CHAC1, CHI3L1, CHN2, CHRNA9, CHST11, CHST6, CILP, CITED2, CKB, CLDN1, CLDN11, CLDN14, CLDN4, CLEC18B, CLEC2B, CLU, CMKLR1, CMKLR2, CNKSR3, CNN1, CNTN1, COL10A1, COL14A1, COL17A1, COL22A1, COL4A6, COL7A1, COLEC12, COMP, CPA4, CPNE9, CRABP2, CREG2, CRISPLD2, CRLF1, CRYBG1, CSPG4, CSRP1, CST2, CST4, CTHRC1, CXCL1, CXCL2, CXCL3, CXCL5, CXCL6, CXCL8, CYP1B1, CYP26B1, CYTH4, DAB1, DACT1, DBP, DCLK1, DDX60, DENND3, DEPP1, DEPTOR, DHRS2, DIO2, DLEU7, DLGAP1, DNAH12, DNAJC12, DOCK10, DOCK11, DPP4, DPT, DRAXIN, DRD4, DRP2, DSC2, DTNA, DUSP6, DYSF, E2F2, E2F8, ECM2, EDA, EDN1, EDNRA, EFNB1, EFNB3, EFR3B, ELF3, ELFN2, EMID1, ENOX1, ENPEP, ENPP1, ENPP2, EPAS1, EPHA4, EPSTI1, EREG, ERFL, ESM1, EXTL1, F3, FAIM2, FAM171B, FAM20A, FAT4, FBXO32, FERMT1, FGD4, FGF14, FGF7, FGFBP1, FGL2, FHOD3, FIBCD1, FLRT3, FMN1, FOXC1, FOXS1, FRAS1, FRMPD3, FSTL3, G0S2, GAL, GALNT16, GALR2, GAS1, GAS2L3, GBP4, GDF10, GDF5, GDNF, GJB2, GK, GMPR, GPAM, GPR183, GPRC5A, GPRC5B, GPRIN3, GRB7, GRK5, GZMK, H3C10, HAS1, HCRTR1, HDAC9, HECTD2, HGF, HIP1, HMOX1, HS3ST3A1, HS3ST3B1, HSD11B1, HSD3B1, HTRA3, ICA1L, ID3, IFIH1, IFIT1, IFIT2, IFIT3, IGFBP5, IGFL3, IGSF10, IL11, IL15RA, IL16, IL18R1, IL1B, IL1R1, IL21R, IL33, IL6, IL7R, INAVA, INHBA, INMT, IRS2, ITGB3, ITGB6, ITGB8, ITIH5, ITPR3, IVL, JADE2, JCAD, JPH2, JUP, KANK4, KAZALD1, KCNA7, KCNAB1, KCND2, KCNG1, KCNH1, KCNK2, KCNQ3, KCNS2, KDM6B, KIAA0040, KIAA1217, KIAA1671, KISS1, KIT, KITLG, KLF15, KLHDC7B, KLHL26, KLHL4, KRT19, KRT34, LAMA3, LAMA5, LAMC2, LBH, LDLRAD4, LECT2, LHB, LIF, LIPC, LIPG, LMCD1, LMO2, LOC102723996, LOC102724200, LOXL4, LRATD2, LRMDA, LRRC15, LRRC3, LRRK2, LRRN2, LRRN3, LRRN4, LXN, LYPD1, LZTS1, MAGI2, MALL, MAMDC2, MAP3K5, MARK1, MATN3, MEOX2, MEST, MGARP, MINAR1, MMP3, MMRN2, MOB3B, MRGPRF, MSX2, MYLIP, MYLK2, MYO10, MYO1F, MYO5B, MYOCD, MYOM3, NCAM2, NCR3LG1, NDRG2, NECTIN4, NEDD9, NEFM, NET1, NEURL1B, NGF, NIBAN1, NKAIN4, NKD1, NKX3-1, NOTUM, NOX4, NPR1, NPR3, NPTX1, NRROS, NTN4, NXPH4, NYAP1, OAS1, OAS2, ODAPH, OLFM2, OLFML1, OLFML2A, OLR1, OPCML, OSCAR, OSR1, OSR2, PABPC4L, PAPPA, PARD3B, PARP9, PCDH10, PCDH7, PCDH9, PDE1A, PDE3A, PDZK1, PECAM1, PEDS1, PFKFB4, PGBD5, PGF, PGM5, PHKA1, PI16, PID1, PIK3CD, PITPNM3, PITX2, PIWIL4, PKNOX2, PLA2G5, PLAAT3, PLAAT4, PLAT, PLAU, PLCB1, PLCL1, PLD1, PLD5, PLEK2, PLEKHA6, PLEKHG4, PLEKHN1, PLIN2, PLPP3, PLPP4, PMEPA1, PODN, PODNL1, PPARG, PPFIBP2, PPP1R13L, PPP1R14C, PRCD, PRELP, PREX1, PRG4, PRICKLE1, PRR36, PRR5L, PRR9, PSMB9, PTGER1, PTGES, PTGIS, PTGS2, PTHLH, PTK2B, PTPRB, PTPRH, PTPRQ, PTX3, RAB20, RAB7B, RAPGEF4, RARRES1, RASA4, RASD1, RASD2, RASL11A, RASL11B, RASSF4, RASSF5, RCAN2, RELN, RELT, RFFL, RIMS3, RIPOR2, RIPOR3, RNF144A, ROBO4, ROR1, ROS1, RTL3, RTL5, RTN4RL1, RUNX2, S100A10, S100A3, S100A4, S1PR5, SAMD11, SAMD12, SAXO1, SAXO3, SCARA5, SCD, SCG5, SCX, SDC1, SDC4, SEC14L2, SECTM1, SEMA3A, SEMA3D, SEMA6D, SERPINA9, SERPINB2, SERTAD4, SERTM1, SGCG, SGIP1, SH3TC2, SHC3, SIGLEC15, SIK1, SIM2, SIPA1L1, SLC12A8, SLC1A7, SLC26A4, SLC2A9, SLC43A3, SLC45A1, SLC46A3, SLC47A1, SLC5A3, SLC6A15, SLC6A6, SLC7A14, SLC7A5, SLC7A8, SLFNL1, SLIT2, SMAD3, SMOC1, SNAPC5, SNCG, SNED1, SNN, SOCS1, SOST, SOX13, SOX9, SP6, SPP1, SPRY1, SPTLC3, SQOR, SSBP2, SSTR1, ST3GAL5, ST6GAL2, STARD8, STEAP1, STK32B, STMN3, STRA6, SULT1A1, SULT1B1, SVEP1, SVIL, SYNDIG1, SYNE3, SYNM, SYNPO2L, SYT7, SYTL5, TDO2, TECTB, TENM4, TEX36, TFPI, TGFB2, TGFBR3, THBD, THBS1, THSD1, TLR3, TMC7, TMDD1, TMEM119, TMEM158, TMEM171, TMEM238, TMEM52B, TMEM59L, TMEM88, TMT1A, TNC, TNFAIP3, TNFRSF11B, TNFRSF14, TNFRSF1B, TNFRSF8, TNFRSF9, TNXB, TOX2, TPM1, TRABD2B, TRAF1, TREH, TRIM47, TRIM69, TRMT9B, TRPC4, TSLP, TSPAN13, TSPAN2, TUBB3, UCN2, USP53, UST, VCAM1, VEGFA, VNN1, VSIR, VTN, VWA1, VWA5A, WNT11, WNT4, WNT5B, WNT7B, WNT9A, XYLT1, ZC3H11A, ZFP36, ZFP36L2, ZG16B, ZNF365, ZNF395, ZNF582, ZNF704, ZPLD1

Column: mmc3.xlsx-Sheet4-FERMT1
Genes (299): ABCA10, ABCA7, ABCA8, ABCC2, ABCG2, ABI3, ABTB3, ACKR4, ACVRL1, ADAMTS15, ADH1B, ADH1C, ADM2, AHNAK2, AK5, AK9, AKR1B10, AKR1C3, ANGPT1, ANGPT2, ANK1, ANKLE1, ANKRD24, ANKRD29, ANKRD33B, ANKRD35, AOC2, APOBEC3B, APOL3, APOL6, ARHGAP18, ARHGAP28, ARHGEF39, ARNT2, AUTS2, B3GALT4, BMP6, BMPR1B, C11orf87, C1orf56, C5AR1, CA11, CACNG6, CAMK2D, CAMKK1, CARD10, CASP1, CAV1, CAVIN2, CAVIN4, CCDC102B, CCDC89, CCL20, CCR10, CDH6, CES1, CFAP70, CGB5, CGB8, CH25H, CHAC1, CHN2, CHST11, CITED2, CLDN1, CLDN14, CLDN4, CLEC2B, CMKLR1, CMKLR2, CNKSR3, CNN1, CNTN1, COL17A1, COL4A6, CPA4, CREG2, CRYBG1, CSRP1, CST2, CST4, CYTH4, DACT1, DDX60, DENND3, DEPTOR, DIO2, DNAJC12, DOCK10, DOCK11, DSC2, E2F2, E2F8, EDA, EFNB1, EFNB3, EFR3B, ELFN2, ENPP1, EREG, ESM1, FAM171B, FAT4, FGFBP1, FHOD3, FLRT3, FMN1, FOXC1, FSTL3, GAL, GALNT16, GALR2, GAS2L3, GBP4, GDF5, GJB2, GK, GMPR, GPR183, GRB7, GZMK, H3C10, HCRTR1, HECTD2, HIP1, HMOX1, HSD3B1, HTRA3, ICA1L, IFIH1, IFIT1, IFIT2, IFIT3, IGFL3, IL33, INMT, IRS2, ITGB6, IVL, JCAD, KCNA7, KCNAB1, KCND2, KCNG1, KCNK2, KCNS2, KDM6B, KIAA1217, KIAA1671, KIT, KLF15, KLHL26, KRT19, LAMC2, LECT2, LHB, LIF, LMO2, LRRK2, LRRN2, LYPD1, MAGI2, MARK1, MEOX2, MEST, MINAR1, MMRN2, MYLK2, MYO10, MYO1F, MYO5B, MYOCD, MYOM3, NCAM2, NCR3LG1, NDRG2, NECTIN4, NEDD9, NET1, NEURL1B, NGF, NIBAN1, NKAIN4, NKD1, NKX3-1, NOTUM, NRROS, NXPH4, OAS1, OAS2, OLR1, OSR2, PABPC4L, PARD3B, PARP9, PCDH7, PDE1A, PDZK1, PECAM1, PEDS1, PFKFB4, PGF, PHKA1, PI16, PID1, PIK3CD, PITX2, PIWIL4, PKNOX2, PLA2G5, PLAAT3, PLCL1, PPFIBP2, PPP1R13L, PPP1R14C, PRCD, PRG4, PRR36, PRR9, PTGER1, PTGES, PTGS2, PTHLH, PTPRB, PTPRQ, RASA4, RASD1, RASD2, RASL11A, RASSF4, RCAN2, RELT, RFFL, ROBO4, ROR1, ROS1, RTL5, RTN4RL1, SAXO1, SCARA5, SEC14L2, SEMA6D, SERTAD4, SERTM1, SGCG, SH3TC2, SIM2, SLC26A4, SLC2A9, SLC45A1, SLC5A3, SLC6A15, SLC6A6, SLC7A5, SLC7A8, SLIT2, SMOC1, SNAPC5, SNCG, SNED1, SNN, SOX13, SPTLC3, SSBP2, ST3GAL5, STARD8, STK32B, STMN3, SULT1B1, SYNE3, SYNPO2L, TEX36, TGFB2, THSD1, TLR3, TMC7, TMEM238, TMEM52B, TMEM88, TMT1A, TNC, TNFRSF14, TOX2, TPM1, TRAF1, TRIM69, TSPAN2, UST, VEGFA, VNN1, VSIR, VWA5A, WNT7B, WNT9A, XYLT1, ZC3H11A, ZFP36, ZNF395, ZNF582

Column: mmc3.xlsx-Sheet4-ENSG00000101311
Genes (302): ABCA10, ABCA7, ABCA8, ABCC2, ABCG2, ABI3, ABTB3, ACKR4, ACVRL1, ADAMTS15, ADH1B, ADH1C, ADM2, AHNAK2, AK5, AK9, AKR1B10, AKR1C3, ANGPT1, ANGPT2, ANK1, ANKLE1, ANKRD24, ANKRD29, ANKRD33B, ANKRD35, AOC2, APOBEC3B, APOL3, APOL6, ARHGAP18, ARHGAP28, ARHGEF39, ARNT2, AUTS2, B3GALT4, BMP6, BMPR1B, C11orf87, C1orf56, C5AR1, CA11, CACNG6, CAMK2D, CAMKK1, CARD10, CASP1, CAV1, CAVIN2, CAVIN4, CCDC102B, CCDC89, CCL20, CCR10, CDH6, CES1, CFAP70, CGB5, CGB8, CH25H, CHAC1, CHN2, CHST11, CITED2, CLDN1, CLDN14, CLDN4, CLEC2B, CMKLR1, CMKLR2, CNKSR3, CNN1, CNTN1, COL17A1, COL4A6, CPA4, CREG2, CRYBG1, CSRP1, CST2, CST4, CYTH4, DACT1, DDX60, DENND3, DEPTOR, DIO2, DNAJC12, DOCK10, DOCK11, DSC2, E2F2, E2F8, EDA, EFNB1, EFNB3, EFR3B, ELFN2, ENPP1, EREG, ERFL, ESM1, FAM171B, FAT4, FGFBP1, FHOD3, FLRT3, FMN1, FOXC1, FSTL3, GAL, GALNT16, GALR2, GAS2L3, GBP4, GDF5, GJB2, GK, GMPR, GPR183, GRB7, GZMK, H3C10, HCRTR1, HECTD2, HIP1, HMOX1, HSD3B1, HTRA3, ICA1L, IFIH1, IFIT1, IFIT2, IFIT3, IGFL3, IL33, INMT, IRS2, ITGB6, IVL, JCAD, KCNA7, KCNAB1, KCND2, KCNG1, KCNK2, KCNS2, KDM6B, KIAA1217, KIAA1671, KIT, KLF15, KLHL26, KRT19, LAMC2, LECT2, LHB, LIF, LMO2, LOC102723996, LRRK2, LRRN2, LYPD1, MAGI2, MARK1, MEOX2, MEST, MINAR1, MMRN2, MYLK2, MYO10, MYO1F, MYO5B, MYOCD, MYOM3, NCAM2, NCR3LG1, NDRG2, NECTIN4, NEDD9, NET1, NEURL1B, NGF, NIBAN1, NKAIN4, NKD1, NKX3-1, NOTUM, NRROS, NXPH4, OAS1, OAS2, OLR1, OSR2, PABPC4L, PARD3B, PARP9, PCDH7, PDE1A, PDZK1, PECAM1, PEDS1, PFKFB4, PGF, PHKA1, PI16, PID1, PIK3CD, PITX2, PIWIL4, PKNOX2, PLA2G5, PLAAT3, PLCL1, PPFIBP2, PPP1R13L, PPP1R14C, PRCD, PRG4, PRR36, PRR9, PTGER1, PTGES, PTGS2, PTHLH, PTPRB, PTPRQ, RASA4, RASD1, RASD2, RASL11A, RASSF4, RCAN2, RELT, RFFL, ROBO4, ROR1, ROS1, RTL5, RTN4RL1, SAXO1, SAXO3, SCARA5, SEC14L2, SEMA6D, SERTAD4, SERTM1, SGCG, SH3TC2, SIM2, SLC26A4, SLC2A9, SLC45A1, SLC5A3, SLC6A15, SLC6A6, SLC7A5, SLC7A8, SLIT2, SMOC1, SNAPC5, SNCG, SNED1, SNN, SOX13, SPTLC3, SSBP2, ST3GAL5, STARD8, STK32B, STMN3, SULT1B1, SYNE3, SYNPO2L, TEX36, TGFB2, THSD1, TLR3, TMC7, TMEM238, TMEM52B, TMEM88, TMT1A, TNC, TNFRSF14, TOX2, TPM1, TRAF1, TRIM69, TSPAN2, UST, VEGFA, VNN1, VSIR, VWA5A, WNT7B, WNT9A, XYLT1, ZC3H11A, ZFP36, ZNF395, ZNF582

Column: mmc3.xlsx-Sheet4-PLIN2
Genes (176): AADAC, ADAMTS1, ADAMTS17, ADGRD1, AJAP1, AKR1B1, ANXA10, AP1S3, ATP2A3, ATP2B4, AZIN2, C1R, C3, C8B, CA12, CACHD1, CCDC85A, CCL11, CCL2, CD14, CDCP1, CDK18, CFB, CKB, COL14A1, COL22A1, CRABP2, CRISPLD2, CSPG4, CTHRC1, CXCL5, CXCL6, CXCL8, DCLK1, DLEU7, DLGAP1, DNAH12, DPP4, DPT, DRD4, DRP2, DUSP6, DYSF, ECM2, ELF3, EMID1, ENOX1, ENPEP, ENPP2, EPAS1, EPHA4, EPSTI1, EXTL1, F3, FBXO32, FGF14, FGF7, FGL2, FRAS1, GAS1, GDF10, GPRC5A, GPRC5B, GRK5, HSD11B1, ID3, IGFBP5, IL15RA, IL16, IL18R1, IL1B, IL21R, IL6, IL7R, ITGB3, ITIH5, ITPR3, JUP, KAZALD1, KCNH1, KCNQ3, KISS1, KITLG, KLHDC7B, KRT34, LAMA3, LAMA5, LIPC, LIPG, LOXL4, LRATD2, LRMDA, LRRC3, LRRN4, LZTS1, MAMDC2, MATN3, MMP3, MOB3B, MYLIP, NEFM, NPR1, NPR3, NTN4, NYAP1, OLFML2A, OPCML, OSCAR, PAPPA, PDE3A, PGM5, PITPNM3, PLAAT4, PLAU, PLCB1, PLD5, PLEK2, PLEKHN1, PLPP4, PODN, PODNL1, RAB20, RARRES1, RASSF5, RELN, RIMS3, RNF144A, RTL3, S100A10, S100A3, SAMD11, SCG5, SDC4, SECTM1, SGIP1, SHC3, SIK1, SIPA1L1, SLC1A7, SLC46A3, SLC7A14, SOCS1, SOD2, SOST, SOX9, SPP1, SQOR, SSTR1, STEAP1, STRA6, SULT1A1, SVEP1, SYNDIG1, SYNM, SYTL5, TDO2, TECTB, TENM4, TFPI, THBS1, TMEM158, TMEM171, TMEM59L, TNFAIP3, TNFRSF1B, TRABD2B, TRMT9B, TRPC4, TUBB3, USP53, VTN, VWA1, WNT4, ZFP36L2, ZG16B, ZNF704

Column: mmc3.xlsx-Sheet4-ENSG00000147872
Genes (178): AADAC, ADAMTS1, ADAMTS17, ADGRD1, AJAP1, AKR1B1, ANXA10, AP1S3, ATP2A3, ATP2B4, AZIN2, C1R, C3, C8B, CA12, CACHD1, CCDC85A, CCL11, CCL2, CCN3, CD14, CDCP1, CDK18, CFB, CKB, COL14A1, COL22A1, CRABP2, CRISPLD2, CSPG4, CTHRC1, CXCL5, CXCL6, CXCL8, DCLK1, DLEU7, DLGAP1, DNAH12, DPP4, DPT, DRD4, DRP2, DUSP6, DYSF, ECM2, ELF3, EMID1, ENOX1, ENPEP, ENPP2, EPAS1, EPHA4, EPSTI1, EXTL1, F3, FBXO32, FGF14, FGF7, FGL2, FRAS1, GAS1, GDF10, GPRC5A, GPRC5B, GRK5, HSD11B1, ID3, IGFBP5, IL15RA, IL16, IL18R1, IL1B, IL21R, IL6, IL7R, ITGB3, ITIH5, ITPR3, JUP, KAZALD1, KCNH1, KCNQ3, KISS1, KITLG, KLHDC7B, KRT34, LAMA3, LAMA5, LIPC, LIPG, LOC102724200, LOXL4, LRATD2, LRMDA, LRRC3, LRRN4, LZTS1, MAMDC2, MATN3, MMP3, MOB3B, MYLIP, NEFM, NPR1, NPR3, NTN4, NYAP1, OLFML2A, OPCML, OSCAR, PAPPA, PDE3A, PGM5, PITPNM3, PLAAT4, PLAU, PLCB1, PLD5, PLEK2, PLEKHN1, PLPP4, PODN, PODNL1, RAB20, RARRES1, RASSF5, RELN, RIMS3, RNF144A, RTL3, S100A10, S100A3, SAMD11, SCG5, SDC4, SECTM1, SGIP1, SHC3, SIK1, SIPA1L1, SLC1A7, SLC46A3, SLC7A14, SOCS1, SOST, SOX9, SPP1, SQOR, SSTR1, STEAP1, STRA6, SULT1A1, SVEP1, SYNDIG1, SYNM, SYTL5, TDO2, TECTB, TENM4, TFPI, THBS1, TMDD1, TMEM158, TMEM171, TMEM59L, TNFAIP3, TNFRSF1B, TRABD2B, TRMT9B, TRPC4, TUBB3, USP53, VTN, VWA1, WNT4, ZFP36L2, ZG16B, ZNF704
